Paper: PMC13676981
Source: Rummagene, which extracts columns of genes from supplementary tables. Genes are given as human symbols even where the study used another organism, and not in the table's order.

Column: mmc1.pdf-0-CD27
Genes (10): CD24, CD3D, CD3E, CD3G, KLRF1, LCN2, MS4A1, NCR1, RETN, TCL1A

Column: mmc1.pdf-1-GZMB
Genes (9): CCR7, CD3G, CD4, CD8A, CD8B, FOXP3, GZMK, IL2RA, SELL
